Source: Rummagene, which extracts columns of genes from supplementary tables. Genes are given as human symbols even where the study used another organism, and not in the table's order.

Genes (1941): A2M, AACS, ABCA1, ABCA10, ABCA13, ABCA6, ABCD4, ABCG1, ABCG2, ABHD14B, ABHD17C, ABLIM3, ABO, ABTB1, ABTB2, ACACA, ACKR2, ACOD1, ACOT2, ACOT4, ACOX2, ACOXL, ACSL4, ACSL6, ACSS2, ACTA2, ACVR1B, ACVR2B, ACVRL1, ACYP2, ADAM17, ADAM19, ADAM8, ADAMTS1, ADAP1, ADAR, ADGRA3, ADGRE3, ADGRE5, ADGRF1, ADGRG1, ADGRG2, ADGRG3, ADGRL2, ADGRV1, ADORA2A, ADSS1, AEBP1, AFAP1, AFAP1L2, AFF2, AGAP1, AGBL2, AGBL3, AHCYL2, AHNAK2, AJUBA, AK8, AKAP13, AKIRIN2, AKR1C4, ALAD, ALCAM, ALDH1A1, ALDH1A3, ALDH1L2, ALG13, ALKBH1, ALOX15, ALPK1, ALS2CL, AMOT, AMOTL1, AMOTL2, AMPD3, ANG, ANK3, ANKRD1, ANKRD11, ANKRD22, ANKRD33B, ANKRD37, ANKRD6, ANO1, ANTXR2, ANXA8L1, AOAH, AOX1, AP1M2, AP1S1, APBB1, APBB2, APCDD1, APOO, AQP9, ARC, ARFGEF3, ARFIP2, ARG2, ARHGAP15, ARHGAP29, ARHGAP42, ARHGEF10, ARHGEF16, ARHGEF2, ARHGEF26, ARHGEF28, ARHGEF37, ARHGEF38, ARHGEF5, ARID3A, ARID4B, ARID5A, ARL11, ARL14EPL, ARL15, ARL4D, ARMC9, ARMCX4, ARMH2, ARRDC4, ARSG, ASAP3, ASB11, ASB2, ASIC3, ATF5, ATP10A, ATP10B, ATP2B2, ATP2C2, ATP6V0D2, ATP7B, ATP8B1, ATP8B4, AUTS2, AVEN, AXDND1, AZGP1, B2M, B3GNT3, B3GNT7, B4GALNT3, BACE2, BACH1, BAIAP2L1, BANK1, BARX2, BASP1, BATF, BATF3, BAZ1A, BBS10, BCAM, BCAR1, BCAT2, BCKDHB, BCL2A1, BCL2L11, BCL3, BCL6, BCL7A, BCR, BDH1, BDH2, BEND5, BEND7, BHLHA15, BHLHE40, BICD1, BICDL1, BIRC2, BIRC3, BLK, BMP2, BMPR1A, BMX, BOC, BOK, BRAF, BSPRY, BST1, BTBD3, BTBD8, BTC, BTG1, BTG2, BTLA, BTN1A1, C1R, C1RL, C2CD2, C2CD3, C2CD4B, C5AR1, C5AR2, C7, C8G, CA8, CACHD1, CACNA1C, CACNA1H, CADPS2, CALD1, CAMK1G, CAMKK2, CAMSAP3, CARD10, CARMIL1, CARNS1, CASKIN2, CASP4, CASP7, CASS4, CASZ1, CAV1, CAV2, CAVIN1, CBLC, CCDC112, CCDC136, CCDC146, CCDC149, CCDC184, CCDC82, CCDC85C, CCDC88B, CCL16, CCL20, CCL24, CCL25, CCM2L, CCN1, CCN2, CCND1, CCNJL, CCNL1, CCNL2, CCPG1, CCR1, CCR3, CCR7, CCR9, CCRL2, CD101, CD109, CD177, CD19, CD207, CD22, CD244, CD274, CD300A, CD300LF, CD38, CD40, CD48, CD53, CD55, CD59, CD69, CD7, CD72, CD74, CD79B, CD80, CD82, CD84, CDA, CDC25A, CDC42EP1, CDC50B, CDCA7L, CDCP1, CDH1, CDH17, CDHR5, CDK17, CDKL5, CDKN1C, CDKN2D, CDO1, CDS2, CEACAM19, CEBPB, CECR2, CELA2A, CELF5, CELF6, CELSR2, CENPX, CERS6, CFAP54, CFD, CGN, CGNL1, CHAC1, CHCHD10, CHD1, CHI3L1, CHIC2, CHRNB1, CHST11, CHST15, CHST7, CHSY1, CIART, CIDEA, CIITA, CISD1, CITED4, CKMT1A, CLDN23, CLDN3, CLDN4, CLDN7, CLDN8, CLEC10A, CLEC12A, CLEC17A, CLEC2B, CLEC4E, CLEC5A, CLIC3, CLK1, CLK2, CLK4, CLMN, CLU, CMTM4, CMTM8, CNKSR1, CNKSR3, CNN2, CNOT12, CNR2, COBL, COBLL1, COL12A1, COL14A1, COL27A1, COL4A1, COL4A2, COPZ2, COQ2, COQ8A, COX19, CPAMD8, CPB2, CPNE5, CRB3, CRCT1, CREB1, CREB3L1, CREBRF, CREM, CRISP3, CRISPLD2, CRKL, CRNN, CRPPA, CRTAM, CRYAB, CRYBG2, CRYZ, CSF1, CSF2RA, CSF3, CSN1S1, CSN2, CSN3, CTDSPL, CTF1, CTH, CTLA4, CTNNA3, CTNNAL1, CTSV, CTTN, CUEDC1, CXADR, CXCL2, CXCL5, CXCL8, CXCR1, CXCR2, CXCR4, CXCR5, CXCR6, CYB561, CYB5A, CYLD, CYP11A1, CYP2J2, CYP39A1, CYP3A4, CYRIB, CYS1, CYSLTR1, CYTH4, DAB2IP, DACH1, DAGLB, DAPP1, DCLK1, DCN, DCSTAMP, DCTPP1, DCX, DDAH1, DDIT3, DDIT4, DDR1, DDR2, DDX25, DDX3X, DECR1, DEDD2, DENND11, DENND2B, DENND3, DENND5A, DGAT2, DGKG, DHRS11, DHRS13, DHRS9, DHX34, DHX58, DIAPH2, DIO2, DIRAS3, DIXDC1, DLG2, DLG3, DLG5, DLL4, DLX3, DMBT1, DMWD, DMXL2, DNAH17, DNAH7, DNAJC12, DOCK6, DOK3, DPF3, DPP4, DPYSL3, DRAM1, DRC11, DSC2, DSG2, DSP, DSTN, DTNA, DTX3L, DUSP1, DUSP2, DUSP6, DYNLL2, DYRK3, DYSF, E2F2, E2F3, EBF1, EBI3, ECE1, ECHDC1, ECHDC2, EDEM1, EDIL3, EEF1A2, EFHC1, EFHD1, EFHD2, EFNA1, EFNA5, EFNB2, EFS, EGFR, EGR2, EGR3, EHD1, EHD2, EHD3, EHF, EHHADH, EID3, EIF2AK2, EIF4EBP2, ELF3, ELF5, ELL, ELMO3, ELN, ELOVL7, EMB, EML5, EMP2, ENAH, ENC1, ENKUR, ENOSF1, ENPP1, ENPP3, ENTPD1, ENTREP1, EPB41L1, EPB41L4A, EPB41L4B, EPB41L5, EPCAM, EPDR1, EPG5, EPHA7, EPHB3, EPHB4, EPHX1, EPM2A, EPN2, EPN3, EPPK1, EPS8, EPS8L1, EPS8L2, ERAS, ERBB2, ERBB3, ERBB4, ERG, ERRFI1, ESPN, ESR1, ESRP1, ESRP2, ESRRG, ETNK2, ETS2, ETV1, EVI2B, EVPL, F12, F2RL1, F5, FABP3, FAIM, FAM107A, FAM107B, FAM110C, FAM114A1, FAM167B, FAM174B, FAM184B, FAM221A, FAM234B, FARP1, FAS, FASN, FAT2, FAT4, FBLIM1, FBP1, FBRS, FBXL5, FBXO38, FCAR, FCER1A, FCER1G, FCER2, FCGR3A, FCHO2, FCRL5, FCRLA, FEM1C, FERMT1, FERMT2, FFAR2, FGD2, FGD3, FGD4, FGD6, FGF1, FGF2, FGFBP1, FGFR1, FGFRL1, FGG, FGGY, FGL2, FGR, FHIP1A, FIGN, FIP1L1, FITM1, FLCN, FLYWCH1, FMNL1, FMNL3, FNBP1L, FNBP4, FNDC4, FNIP1, FNIP2, FOLR3, FOS, FOSL1, FOSL2, FOXC1, FOXQ1, FOXS1, FRK, FRMD6, FRRS1, FSCN1, FSTL1, FXYD6, FYB1, FZD1, FZD5, FZD6, FZD7, FZD8, G0S2, GAB2, GAB3, GADD45B, GALM, GALR1, GAMT, GAPT, GAREM1, GARNL3, GATA3, GBP4, GBP5, GCA, GCAT, GCHFR, GCK, GCNT4, GDPD1, GEM, GFI1B, GFUS, GGT1, GGT5, GHR, GINS1, GIPC2, GJA5, GJB3, GLI3, GLIPR1, GLT1D1, GLTPD2, GNA12, GNA15, GNAL, GNAZ, GNG4, GOLPH3L, GP2, GPAM, GPAT3, GPBP1, GPCPD1, GPD1, GPD1L, GPR141, GPR146, GPR153, GPR160, GPR183, GPR21, GPR4, GPR52, GPR65, GPR68, GPR82, GPR84, GPRC5B, GPRC5C, GPT2, GPX3, GRAMD1C, GRAMD2A, GRB10, GRB2, GRB7, GRHL1, GRHL2, GRHL3, GRIPAP1, GSAP, GSS, GSTM1, GSTM2, GSTM3, GTF2B, GUCY1A1, GZMA, H1-0, H1-1, H2AC14, H2BC13, H3-3B, H3C11, HAAO, HAGHL, HBQ1, HCK, HCN2, HDDC3, HEBP2, HERC1, HERC5, HES2, HES4, HHIPL2, HIBADH, HIC1, HID1, HIP1R, HIVEP3, HLF, HLX, HMGB3, HOMER2, HOOK1, HOOK2, HORMAD1, HOXA9, HPGD, HPN, HRH2, HS3ST3B1, HS3ST6, HS6ST2, HSD11B1, HSD17B1, HSD17B7, HSH2D, HSPA2, HSPB6, HSPG2, HYKK, ICA1, ICAM1, ICAM3, ICAM4, ICAM5, ICOS, ID4, IDH1, IDI1, IER3, IER5, IFIH1, IFIT2, IFIT3, IFITM1, IFITM3, IFNAR1, IFNAR2, IFNG, IFNGR1, IFNGR2, IFT46, IGFBP3, IGFBP5, IGHMBP2, IGLL1, IGSF5, IGSF6, IGSF9B, IKBKB, IL10, IL10RA, IL10RB, IL12B, IL12RB1, IL13RA1, IL15, IL15RA, IL17B, IL17RE, IL17REL, IL18, IL18R1, IL18RAP, IL1B, IL1R2, IL1RAP, IL1RN, IL22RA2, IL23R, IL2RA, IL2RG, IL36R, IL3RA, IL4I1, IL6R, IMPG2, INHBB, INKA1, IPMK, IQGAP3, IQSEC1, IRAK2, IRF1, IRF4, IRF6, IRF9, IRS1, IRX1, IRX2, IRX3, IRX5, ISG15, ISG20, ISOC1, ISOC2, ISYNA1, ITGA2, ITGA3, ITGA7, ITGB4, ITGB6, ITGB7, ITIH4, ITM2C, IVD, JAG1, JAK2, JAML, JCAD, JCHAIN, JMJD1C, JUNB, JUP, KALRN, KANK1, KANSL1L, KAT8, KAZN, KBTBD11, KBTBD7, KCNB1, KCNJ16, KCNJ2, KCNK1, KCNK17, KCNK5, KCNK9, KCP, KCTD14, KCTD7, KDM3A, KDM4A, KDM6B, KDR, KHDRBS3, KIAA0513, KIAA1217, KIF1A, KIF20A, KIF21A, KIF26B, KIF5C, KIR2DS1, KIT, KLF10, KLF15, KLF17, KLF9, KLHDC7A, KLHL21, KLHL22, KLHL25, KLHL8, KLRB1, KMO, KNCN, KRT15, KRT18, KRT19, KRT23, KRT5, KRT7, KRT79, KRT8, KRT80, KRTCAP3, KSR1, L1CAM, LAD1, LAIR1, LALBA, LAMB1, LAMB2, LAMB3, LAMC2, LARGE1, LDAF1, LENG8, LGALSL, LGR4, LIFR, LIMD2, LIMK2, LIN7A, LIPG, LITAF, LLGL2, LMNB1, LMO7, LNP1, LONRF3, LOXL4, LPAR1, LPAR3, LPCAT2, LPIN1, LPIN2, LPL, LPO, LRAT, LRATD1, LRFN1, LRIG1, LRP11, LRP2BP, LRP3, LRRC1, LRRC15, LRRC2, LRRC26, LRRC28, LRRC63, LRRK2, LST1, LTA, LTB, LTB4R, LTBP1, LTBP3, LTF, LURAP1L, LY75, LY96, LYN, LYPD3, LYPD5, LYST, LZTFL1, MACC1, MACROD1, MADCAM1, MAFA, MAFG, MAGEF1, MAGI1, MAK, MAL2, MALL, MAML2, MAMLD1, MAOA, MAP1B, MAP3K13, MAP3K21, MAP3K8, MAP4K4, MAP6D1, MAP7, MAP9, MAPK13, MAPK4, MAPK8IP1, MAPT, MARCKS, MARCKSL1, MARVELD2, MARVELD3, MAST4, MB21D2, MBLAC2, MBNL3, MBOAT7, MBP, MCC, MCEE, MCEMP1, MCF2L2, MCL1, MCTP2, ME1, MECR, MEFV, MEGF9, MEIKIN, MET, MFGE8, MGAM, MGAT3, MGMT, MICAL3, MICALL2, MID1, MID2, MIDN, MIER1, MISP, MISP3, MKNK1, MLLT3, MLPH, MLXIP, MLXIPL, MMAB, MMACHC, MME, MMP15, MMP25, MMP7, MN1, MOB3C, MOCS1, MORC3, MORC4, MORN4, MOSPD1, MPC2, MPZL2, MR1, MRPS15, MS4A1, MS4A7, MS4A8, MSANTD3, MSI2, MSRB2, MT1A, MTHFSD, MTURN, MTUS1, MUC1, MUC15, MUC16, MUC20, MVB12B, MVK, MX1, MX2, MXD1, MXRA8, MYBPC1, MYBPC2, MYBPH, MYD88, MYH10, MYLIP, MYO10, MYO1B, MYO5B, MYO6, MYOCD, MYOM1, MYRFL, MYZAP, N4BP1, NAALADL2, NAB1, NABP1, NAIF1, NAIP, NANOS1, NAPRT, NAPSA, NAV2, NCALD, NCF1, NCF4, NCKAP1, NCR1, NCS1, NDEL1, NDRG4, NDUFA5, NEBL, NECTIN4, NEFH, NEFM, NELL2, NEO1, NES, NEXMIF, NFAM1, NFE2, NFE2L2, NFIA, NFIB, NFIL3, NFIX, NFKB1, NFKB2, NFKBIA, NFKBID, NFKBIE, NHSL1, NHSL2, NIBAN1, NIN, NINJ1, NIPAL2, NIPAL4, NKD2, NKX3-1, NLGN3, NLRC5, NLRP12, NLRP2, NLRP3, NME4, NMUR2, NOD2, NOS1, NOS2, NOSTRIN, NOTCH1, NOTCH2, NOTCH3, NPAS2, NPDC1, NPTXR, NR2F2, NR2F6, NR3C2, NR4A3, NRARP, NRG1, NRTN, NSMCE2, NT5E, NTN1, NTN4, NUDT12, NUDT22, NXN, NXPE4, NYX, OAS2, OCLN, OCSTAMP, OGN, OLFM4, OLIG2, ONECUT2, OPLAH, OR52B2, ORAI2, OSBPL10, OSBPL6, OSCAR, OSCP1, OSM, OSMR, OVGP1, OVOL1, OVOL2, OXSR1, P2RY12, P2RY13, P2RY14, P4HA1, PACSIN3, PADI4, PAEP, PAH, PAIP2B, PAK4, PAK6, PALLD, PALMD, PANK3, PAPOLB, PARD3B, PARD6B, PARM1, PARP12, PARP14, PARP9, PARVA, PATJ, PAWR, PBX1, PBX2, PC, PCBD1, PCDH1, PCDH17, PCDH7, PCDH8, PCDH9, PCDHGB4, PCLO, PCP4L1, PDCD1LG2, PDE4B, PDGFC, PDGFD, PDLIM1, PDLIM5, PDZD2, PEAK3, PEAR1, PEBP4, PECAM1, PEG3, PELI1, PEMT, PERP, PFKFB2, PFKFB3, PFN2, PGA5, PGAP4, PGGHG, PGLYRP4, PGM5, PGR, PGS1, PHACTR1, PHF1, PHF12, PHLDB2, PI15, PI3, PIAS1, PIGR, PIK3AP1, PIK3R5, PIK3R6, PIM3, PIMREG, PKD2L1, PKIB, PKP1, PKP2, PKP3, PLA2G4A, PLA2G5, PLAAT3, PLAC8, PLAU, PLAUR, PLB1, PLCE1, PLCG2, PLCXD2, PLD4, PLEK, PLEKHA6, PLEKHA7, PLEKHB1, PLEKHD1, PLEKHG5, PLEKHG6, PLEKHH1, PLEKHO2, PLLP, PLS3, PLSCR1, PLTP, PLXNA1, PMP22, PNPLA2, PNPLA3, PNRC1, PODXL, POF1B, POGLUT3, POLD2, POLR3K, POSTN, POU2AF1, POU2F2, POU3F1, PPARGC1A, PPFIBP1, PPFIBP2, PPL, PPM1E, PPP1R14D, PPP1R15A, PPP1R18, PPP1R3B, PRADC1, PRDM1, PREX1, PRICKLE1, PRKAA1, PRKAA2, PRKAR2B, PRKCZ, PRKG1, PRKG2, PRLR, PROB1, PRODH, PROK2, PROM1, PROM2, PROSER2, PROX1, PRR15L, PRR5L, PRRC1, PRRG1, PRRG2, PRRG4, PRSS22, PRSS23, PRSS36, PRSS8, PRXL2A, PSMB9, PSMC3IP, PSRC1, PSTPIP1, PSTPIP2, PTAFR, PTBP2, PTGDR2, PTGER4, PTGES2, PTGIR, PTGR1, PTGS2, PTHLH, PTK2B, PTK7, PTOV1, PTPN13, PTPN14, PTPN21, PTPN3, PTPN5, PTPRE, PTPRF, PTPRJ, PTPRK, PTPRM, PTPRT, PTPRU, PTX3, PXK, PXMP2, PXN, PYCR1, PYROXD2, QPRT, RAB11FIP5, RAB13, RAB15, RAB18, RAB20, RAB25, RAB26, RAB27A, RAB31, RAB34, RAB8B, RABGEF1, RAC3, RAF1, RAI14, RAPGEF1, RAPGEF2, RAPGEF5, RAPGEFL1, RASA2, RASAL1, RASD1, RASEF, RASGRP2, RASGRP4, RASL11A, RASSF2, RASSF4, RASSF6, RASSF8, RBFOX2, RBKS, RC3H2, REC8, REEP6, RELB, RETN, RETREG1, RETSAT, RFTN2, RGMA, RGMB, RGS12, RGS18, RGS9, RGSL1, RHBDD2, RHOBTB1, RHOBTB3, RHOC, RHOD, RHOG, RHOH, RHOU, RHPN2, RIC1, RIC3, RICTOR, RIDA, RIGI, RILPL2, RIMBP2, RIMKLB, RIPK4, RIPOR2, RLF, RNASE10, RNASE4, RNASE6, RND3, RNF122, RNF13, RNF144B, RNF149, RNF170, RNF208, RNF24, RNF39, RNF43, RNLS, RNPC3, ROGDI, RPA4, RPH3A, RRAD, RTKN, RTL9, RUBCNL, RUFY4, RUNDC3B, RXRA, RYR1, RYR3, S100A12, S100A14, S100A2, S100A8, S100A9, S100B, S1PR1, S1PR4, S1PR5, SACK1F, SAG, SAMD12, SAMD9, SAMSN1, SAT1, SATB2, SBNO2, SCAI, SCARA3, SCD, SCEL, SCHIP1, SCMH1, SCML4, SCN1B, SCN2B, SCN4B, SCNN1A, SCNN1D, SCNN1G, SDC1, SDC2, SDCBP, SDHAF4, SDK1, SDS, SDSL, SELENBP1, SELENOM, SELENOP, SELL, SELPLG, SEMA3A, SEMA3F, SEMA4A, SEMA4D, SEMA6D, SENP7, SERPINA1, SERPINB2, SERPINB4, SERPINB5, SERPINB9, SERPINC1, SERPINE1, SERPINE2, SERTAD4, SETD7, SF3B1, SFN, SFXN2, SGCA, SGK1, SGPP1, SGPP2, SH2B2, SH2D3C, SH2D4A, SH2D7, SH3BGRL2, SH3BP2, SH3BP4, SH3D19, SH3PXD2A, SH3RF1, SH3RF2, SH3RF3, SH3TC2, SH3YL1, SHANK2, SHANK3, SHB, SHC4, SHF, SHISA4, SHMT1, SHPK, SHROOM1, SHROOM2, SHROOM3, SIGLEC5, SIGLEC8, SIRPA, SIRPB2, SIX4, SIX5, SKAP2, SKIL, SLA, SLAIN1, SLAMF6, SLAMF8, SLC13A3, SLC13A5, SLC15A2, SLC16A12, SLC16A14, SLC16A3, SLC16A6, SLC1A1, SLC1A2, SLC22A1, SLC22A13, SLC22A14, SLC22A5, SLC25A19, SLC25A23, SLC25A35, SLC25A4, SLC29A1, SLC2A10, SLC2A3, SLC2A6, SLC2A9, SLC30A2, SLC34A2, SLC38A3, SLC41A1, SLC43A1, SLC43A3, SLC44A3, SLC45A4, SLC46A2, SLC4A5, SLC50A1, SLC5A1, SLC5A9, SLC60A1, SLC66A2, SLC6A2, SLC6A8, SLC6A9, SLC7A11, SLC7A4, SLC7A8, SLC8B1, SLCO4A1, SLCO4C1, SLIT2, SLIT3, SMAD1, SMARCD3, SMIM1, SMIM3, SMKR1, SMOX, SMUG1, SNAP25, SNAPC1, SNCB, SNN, SNTA1, SNTB1, SNX18, SNX33, SOCS3, SOD2, SORBS1, SORL1, SOWAHB, SOWAHC, SOX10, SOX13, SOX15, SOX9, SP100, SP110, SP140, SP140L, SPA17, SPARC, SPATA6L, SPATS2L, SPEG, SPIB, SPINT1, SPINT2, SPNS2, SPRY2, SPTLC3, SRGN, SSBP3, SSH2, ST14, ST18, ST3GAL3, ST3GAL6, ST6GALNAC3, ST6GALNAC4, ST6GALNAC6, ST7L, ST8SIA4, STAP2, STARD10, STAT2, STAT3, STBD1, STEAP4, STK4, STON2, STOX2, STPG4, STX10, STX11, STX1A, STX1B, STX6, STXBP1, SUGCT, SUOX, SURF2, SUSD6, SWT1, SYDE2, SYNDIG1, SYNE2, SYNGR1, SYNJ2, SYNM, SYNPO, SYNPO2, SYS1, SYT1, SYT16, SYT17, TACC2, TACC3, TACSTD2, TAGAP, TAGLN, TANK, TAP1, TAP2, TAPBPL, TAPT1, TARM1, TARP, TASP1, TBC1D23, TBC1D24, TBC1D8, TBX3, TBXAS1, TC2N, TCAF1, TCAP, TCF4, TCF7, TCF7L1, TCHH, TCIM, TCIRG1, TCN1, TCP11, TCTN2, TDRD7, TDRP, TEAD1, TEAD2, TEAD3, TEAD4, TEC, TENM1, TENT5B, TET2, TET3, TEX14, TFAP2A, TFAP2C, TFEC, TFF3, TFIP11, TG, TGFA, TGFB1I1, TGFB2, TGFB3, TGFBR3, TGM2, TGM3, THBD, THEMIS2, THRB, TIAM2, TIGIT, TIMP1, TIMP3, TIPE3, TJP1, TJP2, TJP3, TLCD1, TLE1, TLE3, TLN2, TLR10, TLR2, TLR4, TM4SF18, TMC5, TMCC3, TMEM119, TMEM120B, TMEM125, TMEM140, TMEM150C, TMEM154, TMEM156, TMEM220, TMEM229B, TMEM238, TMEM25, TMEM35B, TMEM37, TMEM45B, TMEM53, TMEM79, TMEM88, TMOD4, TMPRSS2, TMPRSS4, TMTC1, TNFAIP2, TNFAIP6, TNFRSF12A, TNFRSF13C, TNFRSF1A, TNFRSF1B, TNFRSF21, TNFRSF25, TNFRSF8, TNFRSF9, TNFSF13B, TNFSF14, TNFSF15, TNFSF9, TNIP1, TNIP2, TNIP3, TNS1, TNS2, TNS4, TNXB, TOM1L1, TP53BP2, TPD52L1, TPM1, TPPP3, TPST1, TRABD2B, TRAF1, TRAF3, TRAF4, TRANK1, TREM1, TREML2, TRIB1, TRIM16, TRIM2, TRIM29, TRIM44, TRIM56, TRIM7, TRPV6, TSLIG3A, TSPAN12, TSPAN2, TSPYL4, TTC28, TTC33, TTC39A, TTC7B, TTYH1, TUT7, TXNDC2, TYK2, UBA7, UBAP1, UBE2B, UBE2L6, UBE2Q2, UBE2QL1, UBE2W, ULK4, UNC13B, UPB1, UPP1, USP13, USP15, USP18, USP2, USP25, USP3, USP32, USP43, USP54, VASP, VAT1L, VAV1, VCAM1, VCAN, VEGFA, VEPH1, VGLL3, VIPR2, VMP1, VNN2, VOPP1, VPS13B, VSIR, VWA1, VWA3B, VWA7, WASHC4, WDFY3, WDR87, WFDC2, WIPF1, WIPI1, WLS, WNK2, WNT7B, WSB1, WTAP, WWC1, WWTR1, XAF1, XCL2, XCR1, XDH, XIAP, XK, XKR8, XPNPEP2, XPO6, YAP1, YBX3, YES1, YIPF4, ZBTB25, ZBTB46, ZBTB7C, ZC3H12C, ZC3H7B, ZCCHC24, ZDHHC18, ZDHHC2, ZEB2, ZFC3H1, ZFP36, ZFP57, ZFPM1, ZFYVE28, ZNF112, ZNF185, ZNF263, ZNF292, ZNF300, ZNF32, ZNF469, ZNF503, ZNF532, ZNF641, ZNF654, ZNF664, ZNF683, ZNF704, ZNF750, ZNF770, ZNF8, ZNF839, ZNFX1, ZSWIM3, ZSWIM5, ZWILCH
Column: 40104_2024_996_MOESM2_ESM.xlsx-TableS2B_DEG-Unnamed_1; 40104_2024_996_MOESM3_ESM.xlsx-TableS3B_DEG-Table_S3B_Weight_of_differentially_expressed_genes_per_factor

Genes (13): CD48, CLIC5, EHF, FNBP1, IDH2, KCTD1, LRRFIP1, PPP1R12A, PSAP, RBMS1, TIPE2, TMEM229B, USP47
Column: 40104_2024_996_MOESM5_ESM.xlsx-DIABLO_nonNA_4omics_2groups-Unnamed_26

Genes (13): CLIC5, EHF, FNBP1, IDH2, KCTD1, LRRFIP1, PPP1R12A, PSAP, RBMS1, TIPE2, TMEM229B, USP47, VASN
Column: 40104_2024_996_MOESM5_ESM.xlsx-DIABLO_nonNA_4omics_2groups-Unnamed_32

Paper: PMC10938844 (part 2 of 2)
